Paper: PMC7317522
Gene lists read by software from the paper's tables and supplementary files (Rummagene). Names were converted to human gene symbols, whatever the organism studied; row order is not kept.

Column: TAN-95-516-s006.docx-0-
Caption: assignments for the current data compared with previous reports (Figure 3, Supporting Information Tables **S6**)  Table S6 Overall summary of nonexpressed HLA allele assignments  Click here for additional data file
Genes (6): HLA-DPB1, HLA-B, HLA-A, HLA-DQB1, HLA-DRB1, HLA-C
